Source: Rummagene, which extracts columns of genes from supplementary tables. Genes are given as human symbols even where the study used another organism, and not in the table's order.

Genes (13): ANGPT2, ATOH8, C2orf72, CCR1, CHST2, FOXA1, FSTL3, GAPDH, GATA6, GFPT1, IFIT1, KBTBD7, SKAP1
Column: mmc2.docx-0-Target

Paper: PMC11699736
